Source: Rummagene, which extracts columns of genes from supplementary tables. Genes are given as human symbols even where the study used another organism, and not in the table's order.

Genes (7): MYLK PAK2 LSAMP ILDR1 PIK3CA ARHGAP31 KALRN
Column: v1.xml-Table_2-Gene

Paper: PMC3835376
